Paper: PMC8745615
Source: Rummagene, which extracts columns of genes from supplementary tables. Genes are given as human symbols even where the study used another organism, and not in the table's order.

Column: ijms-23-00514.nxml--Modifiers
Caption: These DUBs are associated with the pathogenesis of the AML (**Table 4**)  Deubiquitination-related enzymes and substrates, and their expressions and functions in AMLRIG-ICHK1-FLT3-ITDMDM2Inhibition of TET2 activity and chemokine expressionPU.1UCK1
Genes (5): ISG15 NEDD8 UBD UFM1 URM1

Column: ijms-23-00514.nxml--Enzymes
Genes (8): CBLB COP1 FBXO9 FBXW4 FBXW7 KITLG RNF5 WWP1

Column: ijms-23-00514.nxml--DUBs
Genes (8): TET2 USP10 USP15 USP22 USP28 USP3 USP7 USP9X

Column: ijms-23-00514.nxml--Target_Substrates
Genes (5): CHEK1 MDM2 RIGI SPI1 UCK1
